Gene lists read by software from the paper's tables and supplementary files (Rummagene). Names were converted to human gene symbols, whatever the organism studied; row order is not kept.

Genes (22): ARHGAP20, BMP2, CYP1B1, DUSP4, EBF2, EYA2, FAT1, FOXF2, HLA-F, NKX2-1, NR2E1, NR4A2, PAX2, POU4F1, PRDM12, PTGS2, SALL3, SSPN, TFAP2C, TP53I11, TRPC4, UBE2C
Column: 1476-4598-9-44-S6.DOC-0-Gene
Caption: to or overlapping the transcription start sites from bisulfite modified DNA (see additional file **6**)  Additional file 6COBRA primer sequences for the frequently methylated genes. methylation primers used in this study  Click here for file

Genes (18): ATG16L2, BMP2, CDC14B, CYP1B1, EYA2, FAT1, FOXF2, HLA-F, KNDC1, NKX2-1, NR4A2, PAX2, PRDM12, PTGS2, TFAP2C, TRPC4, TSHZ3, UBE2C
Column: 1476-4598-9-44.nxml--Gene
Caption: (n = 5) and glioma (n = 8) for methylation. Ten genes (BARHL2, EBF2, GPR12**3**)  Summary of the promoter hypermethylation frequencies in epithelial cancer cell linesATG16L2BARHL2*BMP2CDC14BCYP1B1EBF2*EYA2FAT1FOXF2GPR123*HLA-FKNDC1NKX2-1NR2E1*NR4A2PAX2PAX6*POU4F1*PRDM12PTGS2SALL3*TCF2*TFAP2A*TFAP2CTP53I11*TRPC4TSHZ3UBE2C

Paper: PMC2838813
